Paper: PMC13547331
Gene lists read by software from the paper's tables and supplementary files (Rummagene). Names were converted to human gene symbols, whatever the organism studied; row order is not kept.

Column: 41467_2026_76298_MOESM4_ESM.xlsx-Supplementary_Data_2-2-Supplementary_Data_2_The_list_of_differentially_methylated_CpG_sites_and_differentially_expressed_genes_in_the_placenta
Genes (690): P2RX6 DCAF4L2 NAT1 SFT2D3 HMOX1 KSR2 TSC22D1 WASHC1 MORN3 STIM1 PTPRO H1-3 CD1E CIMIP4 ASTL OR10K2 STX2 PLD6 RNF151 SCN1B CABS1 NRL PRR22 SET TMEM150B IFNW1 COXFA4L3 ZNF560 FGFR1OP2 ZFYVE26 SEC61G GPR78 OR52E8 ARL6IP6 IFFO2 MSX1 TOMM40 BCL2A1 TMEM41B SSBP1 TLR7 ABCA8 CENPH BAG3 SMIM12 SLC44A5 TAS2R3 HACL2 TUBA3E RAB14 PTPRF YIPF4 HPRT1 COMMD1 FAM120C BBS4 RYR2 IL13 ZNF844 CKAP2 TMEM238L ENPP4 SLC8A1 OTOS ANKMY2 CRYAB GATA3 MELK CALN1 SASH3 CEACAM6 E2F5 KCNH3 LRRC40 ATOX1 MAP2K7 TSSK1B GPRIN2 LYRM4 SNTN GFRA1 OR10A3 ATP12A HOXC13 MIEN1 PRSS50 VWCE AIPL1 NTRK3 CNPY4 NDUFS7 ZFP37 DCAF8 LHX3 KCNV1 ZGLP1 DIPK1A SIRT6 TRIM26 BAHD1 RTBDN RIPPLY2 COL5A1 DHRS4 XKR7 FAM20B CYB5R2 DEFA3 SMPD1 TBX2 HSBP1 RUFY3 TAF6 ZNF641 ETDB SOX13 CNNM1 H1-7 KALRN GRPR GTF2H4 TDRD10 SAXO1 POLR2E TSPY3 FAM135B CLEC5A MUS81 RUVBL2 NICN1 HTR1D EPM2A CEP85L CASR POU2AF3 FBXO31 RRAD TST LOC102723407 GBX2 MERTK OR52N4 NIPA2 CSPG5 GLIS2 ZNF746 SHROOM2 MTCL2 RAB25 MRGPRF DOK3 EVI2B OR4A15 MMP2 OR5H14 DEDD2 PAQR9 KLC2 NUDT10 PLXNA1 EVPLL FBXO10 HHIPL2 PURG ZNF750 TTC34 GPR107 CLEC18A ARHGAP40 ERICH6 ACADS DEDD PPP1R1A C1orf53 ALDH3B1 ZBTB42 C1QTNF12 IGSF23 RIOX1 PIP4K2C PABPC5 LHB SIMC1 ST3GAL4 ARSJ BHMT C21orf58 GDF5 RP2 OR7G1 GRHL2 ACMSD NEFM ZNFX1 KLHL5 NAXD CAPN1 HRH1 C16orf46 PABPN1L ZNF502 CUBN FBXL14 TBC1D10C H2BC14 PRICKLE2 GSTT2B CAPN12 CASQ2 COL27A1 PARP10 SAMTOR RPL19 INPP5B H2AC14 TARM1 SACK1F KIF5C CDC42SE1 MTMR6 RASA4 IL18BP NAV1 XDH NME6 DDIT3 MANF SLC25A39 RWDD1 PBX4 ATXN1L RAB40C OR6N1 ARHGAP42 PCOLCE ARMH4 LCOR DCAF17 WDR53 LTBP2 RHBDF2 FEZ1 SARDH NLRP13 RMND5A SLC35G2 GAP43 MAGEA1 CNMD ZNF25 E2F4 QRSL1 RASAL1 ARSB IFITM5 TNXB KCNJ1 GNB5 HSD3B1 GTPBP3 SLC25A14 CSRP1 PRKCA SPINK1 CSHL1 ABCD1 DKK4 CLMB OR4C16 TMEM184A RBM3 MBLAC1 RPRML TBX19 ZNF418 ZFP69B SLC35A5 TMEM9 DPAGT1 KRTAP4-11 ZNF268 ROCK2 GXYLT2 H2BC5 TMEM119 NDST1 OR1N2 MBD3L2 RASSF6 TRIAP1 PRKCE SHISA2 IZUMO1R PSPH ENAM NDUFA2 ZNF384 RETNLB CLDN7 TOR3A ARHGEF19 GORASP2 TLR8 ZNF552 EIF3K ORC3 SLC7A6 TGFBR3L OR51B6 KPTN SOX3 PDHB OR2G2 LRRTM3 ATF6B OSER1 SLC51A CLEC3A RLN1 COX7B MNT KRABD5 BTNL9 CYP2C19 GLRA2 TFCP2 S100A8 IL33R RIMS4 OR6S1 AIG1 FCER1G FOXO3 CDYL KCNJ11 EPAS1 IL32 RANGAP1 FUBP3 C4orf36 GMIP CIMIP2B GTF3C6 SLC34A3 SLC5A10 SPDL1 S1PR4 BCL11A HMBS EFNA4 POM121L2 VIPR1 MROH2A FGF8 TM4SF4 TDP1 ARRDC5 PLEKHO1 MPST NXF2B KLRG1 OSTN COMP CHL1 TRAIP BACE1 LANCL1 CYTIP OPCML RUSF1 BMP15 FOXD2 CTSF PDPR RALGPS2 FIG4 CEP128 SCYL1 PPP1R13L OR4X1 APH1B KRTAP20-1 AGMAT PSMC6 TPM3 CYBB EFCAB12 NARF KRTAP8-1 RSPH4A SRP9 RRAS SOX18 PRDM9 PTGS1 OR10AG1 MYO5C ACP5 ROM1 TRAM2 EVA1C NOTUM C1orf174 FAHD2A ZNF705B SLC2A11 ZNF280B AK1 GNL1 COL16A1 CBX3 SOWAHA TNNI2 MED29 LRRN4CL PLP2 MXD1 SAR1B INTS14 PGAP4 KLHL18 USF1 LIG4 TMEM41A POLA2 RASA3 ATP13A1 TMPRSS9 CHST9 TFR2 C1QTNF5 PROX1 MRPL39 PEAR1 IL22 GALNT7 BTBD17 KRT35 DVL3 SPACA3 NUPR1 SSB APOBR HMGN3 DDTL PI3 GCDH GTPBP2 GPX3 GAS2 ATP2B2 SLC35C1 ZNF350 COLGALT1 IL18RAP KCTD4 WDR4 GRIA3 ZBTB24 ERBB2 METRNL IL22RA1 PIN1 H2BW2 ATAD3C STK11IP TFB1M HINFP CSRNP3 TSPY10 PGK1 RPS8 R3HDML STAT6 ZNF821 HK3 ZNF814 TEX101 MYL7 GBP4 TBC1D10B MRS2 LNX1 PGF GRIK2 CCL4L2 RDH10 FAM3A FAM162A TNIK KHNYN NUP133 RMI2 DBX2 CDC37 SIDT2 C2CD4C CDK10 H3-3A CHRNA6 MBD3L1 PMAIP1 HECTD2 CLN3 RASL10A TRPV2 FABP9 TGFA NWD2 GPS2 SLC18A1 ME3 CAMKMT MS4A4A GSR PXMP4 TBXA2R OR6V1 UNK ZCWPW2 LY6G5C ANXA10 ZSCAN18 C11orf21 MRGPRE SAMD14 KLF2 KDM8 DNAH17 SHARPIN LRFN2 NEURL4 PACSIN2 IFITM1 GPLD1 MYRF ASZ1 ADIG LINGO4 ABCF3 NOL3 FOXG1 OR51Q1 OR56A5 GALNT17 LMX1B KDM5B CHTOP GRM6 MRC1 SNTB1 MRPL10 MAT2A PRPF31 DDHD2 CA1 NPY1R CYP26A1 BCAR3 HDGFL2 DSG4 ADGRF4 GPR137 EVX1 OR2C3 SIRPB2 OXGR1 MPG LRP3 TFAP2C NOL7 LVRN ARFGAP1 TBL2 IPO13 TMEM161A ABHD17C SHC1 KCNN1 IFT54 ZC3H7B RNF41 OR10A2 MEIOSIN PPM1B UBE2W LGALS4 LGI2 TBC1D19 RASGRP2 CENPB HGH1 GABRA3 ANKRD30BL DSC3 SERPINB8 TMEM259 RELB TLR2 CELSR2 CPT1C PTX4 RTN4R PSG8 ZNF287 DHX35 FAM3D MYL12A CCL7 ACY1 WDR46 PPBP SKA1 ACOX2 OR5P2 KIF9 H2BC15 TMEM158 CSKMT PIGZ RERGL NAP1L3 MAGEL2 TM4SF1 FAR2 SMPX MIMS2 BRDT HSD17B2 CFAP68 FCN3 ZSWIM3 NR1I3 MSL3 SLCO3A1 AGTPBP1 SP8 OR5M3 CHEK2 CDC26 SLCO5A1 SCUBE1 STX1B PAGE3 CAPN5 BEND3 PEX5L MYH16 ANK1 DGUOK INTS7 HRH2 SPAST NFYC ZNF692 ULBP2 RTP5 ZNF891 WNT1 HHIP TRAPPC14 PSMD4 KIF24 CCDC122 C20orf96 RAB23 ARSK GAA KIF11 PSD4 COTL1 KRTAP13-2 SPDYC UNC93A TCL1B ZNF257 GCFC2 PRKAA2 CHCHD4 HMSD RNASEH1 PAF1 TMEM106A SHROOM3 CHRNE DHRSX VPS51 TMEM254 B9D1 NLRC3

Column: 41467_2026_76298_MOESM11_ESM.xlsx-Figure_3A-Unnamed_0
Genes (47): CCL5 C3 S100A8 S100A9 ATF4 RELB MAF BATF FOSL2 JDP2 JUND IL1A NFATC3 IL1B REL RELA NFKB2 NRL JUN S100A4 SYK CCL7 NFATC4 FOSB NFATC1 BATF2 MAFG S100A6 MAFB IL6 FOSL1 NFKB1 CX3CL1 ATF2 MAFK JUNB TGFA ATF1 NFATC2 MAFA ATF6B MAFF BATF3 ATF7 FOS ATF3 ATF5

Column: 41467_2026_76298_MOESM11_ESM.xlsx-Figure_6E-Unnamed_0
Genes (19): HSP90AB1 CTSB NFKBIA ATF3 MSR1 JUNB ITGAM DNAJA1 IL1B CXCL8 CSF1R FOSB VSIG4 FCGR3A GADD45B FCER1G HSPA1L SIGLEC1 CLEC10A

Column: 41467_2026_76298_MOESM11_ESM.xlsx-Figure_6E-Unnamed_3
Genes (20): SIGLEC1 CLEC10A HSPA1L VSIG4 DNAJA1 ATF3 CSF1R FCER1G GADD45B CTSB IL1B ITGAM NFKBIA FCGR3A JUNB FOSB HSPA4 HSP90AB1 CXCL8 MSR1

Column: 41467_2026_76298_MOESM11_ESM.xlsx-Figure_6G-Unnamed_0; 41467_2026_76298_MOESM11_ESM.xlsx-Figure_6G-Unnamed_8; 41467_2026_76298_MOESM11_ESM.xlsx-Figure_6G-Unnamed_16
Genes (23): CTSD MS4A6A LY96 C1QC C1QA NCF4 MS4A4A CTSZ C3AR1 MRC1 MPEG1 ITGAM CD163 AIF1 CYBB CSF1R FOLR2 VSIG4 CD68 F13A1 C1QB FCGR2A FCER1G

Column: 41467_2026_76298_MOESM11_ESM.xlsx-Figure_6G-Unnamed_24
Genes (22): C1QA FOLR2 VSIG4 C1QC C3AR1 CTSZ F13A1 LY96 CSF1R CYBB C1QB FCER1G CTSD MRC1 MS4A6A AIF1 MPEG1 MS4A4A ITGAM FCGR2A NCF4 CD163

Column: 41467_2026_76298_MOESM11_ESM.xlsx-Supplementary_Fig_9-Unnamed_0
Genes (833): SDC3 BATF DCLK1 TYROBP PTGDS ALDH1A2 C1QB UQCC2 NEDD8 KRT7 FOXD3 SERPINB3 UBE2B SERPINB1 CHST9 PRDX1 NOD2 FOSL2 IRAG2 RIPK2 ELOB ARF4 HLA-DRA AKAP12 SLAMF1 H4C13 VEGFA GIMAP6 SLIRP SSBP1 MMP14 SRPX MYL9 CD74 JAG2 UQCC3 LTBP1 GATA3 LTBP2 PRMT9 CLDN3 PSTPIP2 CFL1 ID3 H4C6 COL4A1 TEK ITGB4 DDAH2 OGFR CD4 TNFSF11 COX6C NT5E GNA13 SLC40A1 VDAC1 FCER1G KRT19 KIF18A CXCL3 CDSN TGFBI YWHAQ EGFL7 RHOH FXYD1 H3C10 EFNB2 OSGIN1 H4C16 IGSF6 CSF2 H2BC11 LAMC1 CDKN1B PDIA4 SLC7A11 LYVE1 CDH11 HEY1 ATP5PD SUCLG1 FCGR3A KLRG1 PPP1R3D TAGLN2 H4C3 PTGER4 SOCS1 CCL17 PTEN HMOX1 EGFR MYEF2 NOS1AP ISCU ACTG1 KDM4B COPB1 CYTIP GSTM3 P2RX7 ITGB5 DUSP2 ATP5F1B KLF9 EEF1B2 LAIR1 GABARAPL2 CCNA2 TGFBR2 NRDE2 SLC25A3 CANX S100A7 COX7A2L TCF21 CDKN2D BAK1 PROCR TMEM120B IFITM3 SPINT2 PTRH2 LASP1 MGST3 KCNA5 DNAJB1 SNU13 SSR1 PIK3R1 COX6A1 CHST15 NQO1 CTSS PIN1 H2AC13 TSPAN18 CD151 ABHD12 PPP2CB COL8A1 SRP19 PNPLA2 SRP54 GPC3 SOAT1 IL13 NPC2 EIF3K SELE CD8A FGR CREB5 HEY2 HSPE1 ACTA1 EMP3 ITGB2 TAGLN DTL MMP11 EEF1D ICOS PACS1 ANGPTL4 SYNPO2 RELB TMEM147 FLT1 RNF166 VSIG4 DSG3 RIN3 IL12B RNF130 OAZ1 UBE2D2 CAPN2 PARP8 TNF FLNC CD70 HS6ST1 NFATC2 COL3A1 APLP2 CD72 CCL4 SLC9D1 DKK3 SMAD6 SLC2A13 SIRPA MAP1LC3B PRDM1 WSB1 CALCRL NHP2 SDF2L1 POC1B CARD16 COL6A2 H2AC4 KIF22 BCL2A1 EEF1A1 SERPINB2 PDXK SRC TSPAN3 CLEC10A CXCL2 SOD1 HLA-DPB1 GCLM LRP5 CSF1 S100A6 ATP5MC3 RAB25 YWHAH TP63 NME2 PAAF1 SLC7A2 SDHAF3 TUBA1B COL4A3 EPHB4 RARA GPR153 KRT5 SLAMF8 SERPINH1 SYNE4 MPC2 TMEM258 GRAP2 HRAS ICAM1 CDCA2 GDF15 SNRPD2 RHOG ITGB1 FLNA TDP2 GSR ALOX15B FTL TPM4 SOX9 CFLAR CLU CST7 RALGAPA1 YWHAG JAG1 MS4A3 MECP2 PLN CST3 KRT17 IFNGR2 PRKX SOX1 THBS1 SAMD3 CLDN5 KLK13 TNFAIP2 MRC1 TPX2 COPZ1 LY96 COX14 CCNH DSG1 GAPDH CD207 IRF1 H3C1 TREM1 APLNR PPARG ATP5MG BAG3 COL5A3 NCF4 DNAJB9 PET100 TSPAN5 HSPA1L ITGA1 DDIT3 COPB2 KRT6A CD209 GZMH GJC2 CHEK1 CD40 ATP5MC2 CD1B ALDH2 TNIP1 CDCA5 POLR1A COL6A6 CAVIN1 ANGPT1 FTH1 ATP6V0B UBA52 H4C12 UQCRB ALDOA RPF2 MKI67 HOOK3 EFEMP1 USP9Y PRMT7 PABPC1 SERPINB9 FOXF1 NFE2L2 TXNRD1 YWHAB CYC1 SH3BGRL PDE6D MIIP GUCY1A2 NCAPG2 ADAM10 COL15A1 YWHAZ HDAC1 EEF2 COX7C CHRM3 SNCA COP1 NID1 ARHGAP21 COX6B1 CNN1 IL22 SLC6A6 NDST2 IFITM1 MALSU1 ADAMTS1 CRTAM CSTB ACSL4 ATP5F1E CTNNB1 MC1R FN1 CXCL1 CXCL12 UQCR11 HLA-DPA1 PLIN2 CD81 FZD1 P4HA1 ZBTB16 STK4 ATP5MF BUB3 CRYAB ZNF516 NID2 SIGLEC7 STAT5A LOXL1 TSC22D3 SAR1A ZNF683 GPI ITGB6 MYOCD ATP5ME LYL1 MTIF3 PDGFB CD80 RTL8A DSC2 SYNM CENPO ANXA5 MAP3K8 GPR65 HES4 CLSPN UBE2K PCBP2 SUN2 CSF1R FANCI HIBCH UQCR10 H4C9 CLEC7A SLC25A5 SCGB2A2 HELLS RRM2 S1PR5 ZNF439 ITGB8 ATP5PF CCL7 CD28 HSPA1B SOX18 ATP5MC1 HLX CREB1 TAS2R38 NINJ1 HUWE1 SERPINB4 TLR2 UBE2M AZGP1 COL18A1 SCGB1D2 DDX3Y SNRPF ADAM19 CTSD MDM2 AREG CDK6 BEX4 ATG4C PGM1 UBE2H COL27A1 XYLT1 GM2A LPL PCBP1 COL7A1 PSAT1 KLRD1 CEACAM6 TFB2M HTRA2 SERPINF2 FOS PPP2R1A PTK2B KLRB1 ACKR3 ITGA2B HSPD1 GZMB F3 COL4A5 CDX2 EVI2B GPX4 GALNT11 B3GALT5 SGK1 UQCRH EIF3H TNPO1 DKC1 TMEM131 SMAP1 SLC22A3 ADAMTS2 IL21R H2BC9 CTSB H2AC11 MMP1 COL12A1 MTERF3 PHF12 KLRK1 TNFRSF4 TNFRSF14 MYH11 CD34 IPO11 H2AC6 ACTC1 ID1 GJA4 PARVB VCL TYMS MUCL1 EGLN1 COL14A1 MS4A6A LMO2 IL18RAP CEACAM5 DOT1L H2AC25 CD69 ARHGDIB SOCS3 RTL8C PTP4A1 GATA6 HPS1 H4C11 TNFSF9 NOP10 KLF2 CREM FCER1A KDR MARCKS FCRL3 H3-3B ADA SDHC IRF8 ACKR2 IRAK2 ZNF331 TXN MAFB KIT AHR TIPRL IFITM2 GADD45A GSTP1 GPR141 CD1E HSPG2 SMAD2 KLK5 H1-3 LAMB1 ASF1B ACVRL1 CCL2 PFKFB3 SEL1L3 PFN1 UBE2Q2 NR2F2 CLCN3 SURF1 AFF1 KRT81 VIM DUSP4 HYOU1 KLK10 SEL1L NOP2 ANGPTL2 TNFAIP3 SQSTM1 RAMP3 ATP6V0A2 COL1A1 FAU ASAP1 GNA12 COL4A4 RGS10 NRP1 PLXNC1 POSTN HLA-DRB1 LOXL2 HSD17B10 OPTN YBX1 TMEM14C STAB1 PDIA6 BLTP1 BNIP3L ZNF831 TIMM17A CLEC2B EEF1G NCF2 GNAS IFNGR1 ITGAX IL23A C19orf25 TRIB3 JAK1 IGFBP7 NEIL3 SLC2A3 AKR1C2 IL3RA CYP1B1 SPC24 COL5A2 RYR2 COX5A KRT16 ATP5F1C PHLDA1 NSD2 CDK4 ROMO1 CD68 LCP2 COX4I1 LAMA5 PLEK STX6 COL8A2 EGR1 BASP1 NME4 COX7B IER3 ITGA11 H2AZ1 H2AC19 CA9 H2BC15 COX16 PPIB SLC3A2 BACC1 AGO2 MAFF PABPC4 COX8A FGF7 HMGB2 DNAJB4 PPIA S100A9 TMEM14B GFOD1 HSPA8 SAR1B PLEKHB2 IFI6 ITGAM CCL15 MAGED1 SERPINE1 TMPRSS11E MAGOH ACTG2 FUCA1 AURKA AGPAT5 MTHFR UBL5 FCER2 RCL1 HSPA5 FXYD7 KRT8 IL2 FAM50A LAMC2 CDT1 TMSB10 HPD IL2RB SPI1 DDIT4 TPM1 UQCRQ FABP4 DSC3 EIF3F CEBPG HMGA2 SRSF8 TCTN3 ARL6IP5 PRDX3 CBR3 TSPAN4 VWF DCN PLA2G7 DAD1 KLK6 CTLA4 BIRC2 SIGLEC1 CTSC FYCO1 BEX3 KRT18 GABARAP H2AC21 EPS8 CSF2RB CEBPD HSP90AB1 AHI1 CPNE7 HLA-DMB HCAR3 HOXB4 PCOLCE ATP5PB HLA-DRB5 LAMA4 COL5A1 IL10RA KNL1 COX5B HES7 CLDN7 ADAM8 TNFSF10 H2AZ2 STT3A EZH2 COL6A1 SPARC SMAD9 TIPARP HLA-DMA MYO1G FZD10 IFNG IL26 CCT6A TAB3 UBE2I BATF3 NKG7 HLA-DQA1 SRPX2 SP1 KLK8 RUNX2 GBA1 UBE2V1 GJB2 HCAR2 TRMT1L SNRPG ITGA5 CDC34 TNC NR3C1 CD44 VCAM1 PLVAP CHST3 LAPTM5 CCND3 BIN1 NR4A3 SLC6A15 TGM3 ADH1A H2AC17 SYNGR2 ATP6V0C TGFB3 MMP3 AKR1C1 PPARGC1A CREB3L2 LGALS3 LPIN1 H2AC16 SEC61G IL1A COX17 ATP6V1G1 HSPA1A NOP56 IGFBP4 EIF4E2 PIK3IP1 SUMO3 ZBTB20 UBE2Z LAG3 PDLIM3 ITGA9 MSR1 SSR3 LIFR MACROH2A1 WDR5 NEK7 SCGB2A1 ATP5F1D ACTA2 COL4A2 ADH5 TOPBP1 SDHD PFDN5 HSPH1 P2RY14 GPC6 COMP MEF2C HERPUD1 PWP2 LMNA TMED10 IL33R PECAM1 SERPINA3 SMAD3 SLC16A3 VEGFC MT2A PIP SAA2 KRT6B TIMP3 CEBPB
